Paper: PMC3084749
Source: Rummagene, which extracts columns of genes from supplementary tables. Genes are given as human symbols even where the study used another organism, and not in the table's order.

Column: pone.0019133.s006.xls-125_named_of_interst_NB_differ-human_gene_symbol
Caption: up or down, between the two species across all disease stages and MYCN status (**Table S2**)  Data on the 125 unigenes of interest NB differ between mouse and human by at least two quartiles. (XLS)  Click here for additional data file
Genes (99): SLC30A4, CNTNAP1, ZNF704, GLB1L2, BRCA2, HDHD5, ZNF414, HEXA, ALG10, NOCT, RBX1, RAB9B, PRPH, SPCS2, C17orf58, ELFN1, CCDC142, RNF217, FUNDC2, ARHGAP11A, FHDC1, DDI2, ANKZF1, TAF13, TPT1, ITGAE, KDM1A, TAF7, HNRNPM, PUDP, SLC4A10, H2BC14, APOC1, NHLRC2, PARP4, PNMA1, NUDT4, REC114, DEMA1, PWWP3B, CENPQ, HSD17B1, SERPINA5, MAN2C1, MANSC1, BCLAF3, NPHP1, SHMT1, TBK1, GAL3ST4, MYL6B, LMTK2, SLC35D4, NXF3, KLHL32, RAB5B, FAM81A, ZNF558, HLA-A, UBA52, RASSF2, SELENOH, CCL27, GINS4, CALCOCO1, EIF3C, H2BC11, PDCD6, EIF4A2, SH3GL3, CREB3L4, ABI3, PUS10, CYB561D1, SHCBP1, NARF, NEFM, MTA2, AGTR2, LYRM1, MCUR1, EGFLAM, ZNF624, SACS, SLC38A4, TG, HLA-B, MYH3, RAN, MICAL2, APOL2, ABHD3, PAQR8, SYCE2, CPVL, HLA-C, XKR8, ZMYM6, SYDE2

Column: pone.0019133.s005.xls-424_named_of_interest_NB_1_4_11-human_gene_symbol
Caption: differences of one or more quartiles between human and mouse and were termed differential (**Table S1**)  Data on the 424 unigenes that differ between mouse and human by at least one quartile. (XLS)  Click here for additional data file
Genes (359): BANF2, NPPA, NPHP1, CHRNA2, HSF4, NXPE4, TECTB, HMGA1, RSPH6A, GGT1, ATXN7L2, VPS52, SSMEM1, ADAD2, TRPC3, NGF, GAPDH, PRODH2, GJA8, MICAL2, GDPD3, SLC38A12, NTF3, SH3GL3, NHLRC2, COX4I2, SHCBP1, PAX5, TSSK3, ANKRD52, ALG10, CPA4, CFAP45, DUOXA2, GNAT2, SLC25A47, YWHAQ, CMKLR2, LMTK2, VIPR1, SMIM19, STARD3NL, PRR11, MS4A15, GCNT3, PLCD1, SLC26A11, TEKTL1, H3C12, TUBA1C, DPM3, RILP, POLE, CATSPERZ, AGTR2, S100A3, YJU2B, OPRD1, PUDP, FUNDC2, GBP6, PROZ, SYT16, TBXT, GSTCD, GATA1, LYRM1, MARS2, RAPSN, C11orf86, ZNF624, SCNM1, VRTN, HOXB1, TNFRSF13B, FBF1, GAB2, SLC35D4, MPST, NPLOC4, ZNF384, MTNR1A, REC114, GLB1L2, DNAJB13, RAN, APOL2, TFAP2E, CRYGD, SACS, ZNF583, POU2F3, NEFM, IL36B, SETD1B, LRRC45, TMEM203, PSMA5, PROP1, MTA2, WDR83OS, SH2D4A, MT4, CRLF2, MRPL36, CYP4F12, RTL8C, MATN4, MNX1, ATP6V1E2, LRRC36, APOC1, CD70, PLCH1, CYB561D1, MKRN3, RAB9B, DMGDH, MANSC1, SPRN, WDR83, ZMYM6, SYCE2, GSTM2, SLC30A4, PEMT, SLC34A2, PXMP2, EEF2KMT, MTBP, HNRNPM, RBX1, HSD17B1, ALDH3A1, FAM81A, FAM178B, TBK1, PAQR8, KCNS1, RPL24, KIF12, LHX5, RNF167, EIF3C, PSCA, C11orf16, GRPR, NPR1, FAM170B, TGM6, SHMT1, NUP210L, AQP5, CRADD, C17orf58, UBA52, PARP4, ABHD8, SELENOH, SPCS2, TUBA1A, TOR1AIP2, SYDE1, RHPN1, AUP1, CCDC142, LYZL4, NOCT, LHX6, CBY1, HLA-B, LKAAEAR1, CENPQ, NEDD4, SLC26A4, H2BC11, UBL5, CREB3L4, CPNE2, TG, CFAP206, MAN2C1, CCDC61, SLC22A14, TSPYL5, GAS2L2, CNTNAP1, LOXL3, PCSK9, LDB1, EPS8L3, RNF217, TIMMDC1, C9orf40, DSN1, B3GNT8, MORN3, KCNA7, SULT2B1, CREB3L3, LRRC38, REEP2, SERPINA9, DYNLL2, UBE2L6, LRRC52, NKX2-8, SLC6A18, NBEAL1, HLA-A, MCUR1, AFG1L, GINS4, PCYOX1L, FGF6, RPL30, UBL7, ABHD3, ZNF446, C2orf81, TLNRD1, DDI2, LYPD3, PAQR9, KDM1A, TPT1, PNMA1, ARHGAP11A, CALHM5, GFRA4, MYL6B, IL1RAPL2, ADAMTS20, STARD6, RTL6, RNF215, RAB5B, IFNGR2, CDHR2, U2AF1L4, PTGDR, MYH3, MGAT5, DEMA1, CYP2C9, DKKL1, LDHAL6B, PUS10, ATP12A, A4GALT, RBP2, SLC25A51, OSGIN1, EIF4A2, TSKS, ASB12, ZNF414, SLC25A53, EDN2, TMEM14A, ZNF558, C19orf44, WDR24, ABI3, PRPH, YDJC, GPR153, EGFLAM, KLHL32, FOXJ1, AMER1, ST6GALNAC6, SYDE2, S1PR4, TMEM258, CCL27, IL9, HEXA, EDAR, LRTM2, XKR8, MICALL2, FGF17, TNIP2, CORO1C, GDPD2, PYCR3, ANKZF1, C14orf93, HLA-C, NUDT4, FAM3D, ZNF483, PRSS53, ELFN1, GDF5, CATSPER1, PWWP3B, CRABP2, ITGAE, POLD4, SLC2A4, ANKRD35, H2BC14, OCEL1, KTI12, ARF5, DMBX1, GSC2, SERPINA5, CPVL, RABAC1, GAL3ST4, CSF3, PBX4, COA4, SLC5A6, KEL, TCEAL3, TCP11L2, PNPLA1, PLA2G4F, SLC38A4, HDHD5, TAF13, MC5R, PDCD6, TAF7, MYD88, SLC5A8, CHRAC1, OCIAD2, NARF, SHPK, ZNF704, CARNS1, LARGE2, SMC1B, MAN1B1, SPATA2L, TMEM190, LBH, ATP5MC1, BCLAF3, AGRP, BRCA2, EGF, TM2D3, FHDC1, CALCOCO1, SAXO5, MGMT, UPK2, NXF3, RASSF2, SLC4A10, HOXA4, UCN3, SP6

Column: pone.0019133.s007.xls-Sheet1-human_gene_symbol
Caption: there were 18 unigenes that were differentially expressed between human tumors and mouse tumors (**Table S3**)  Data on the 18 unigenes that exhibit at least two quartile differences but do not exhibit species differences in the adrenal. (XLS)  Click here for additional data file
Genes (17): PXMP2, PBX4, RBP2, NXF3, DSN1, OSGIN1, BRCA2, SLC4A10, CNTNAP1, SACS, NEFM, C14orf93, REC114, FAM81A, MCUR1, YDJC, MICAL2
